Gene lists read by software from the paper's tables and supplementary files (Rummagene). Names were converted to human gene symbols, whatever the organism studied; row order is not kept.

Genes (76): CENPP, PAPPA2, SEMA3D, MTRFR, SF3B4, SEMA4G, BRD3, UQCC1, DDX27, ZNFX1, ZBTB34, IARS1, CDK6, ZBTB38, HMGA2, HHIP, PROCR, MBNL1, LIN28B, PTCH1, RALGPS1, RILPL2, OMD, ACAN, ASPN, PEX2, ADAMTSL3, JAZF1, GRID2, SIX4, TWNK, ADAMTS19, CSE1L, SIX6, RTN4R, MRPL43, ARFGEF2, DIS3L2, IGF2BP3, EDEM2, CENPW, PITPNM2, TRPC4AP, UTRN, BICD2, JCAD, LZTS2, SLF2, GSDMC, BMP2, ANGPTL2, NCAPG, ABCB9, TRA2A, SPAG17, MTMR11, OGN, GARNL3, PPA2, C1QTNF7, DCAF16, IPPK, TCF7L2, ECM2, TET2, NOL8, GDF5, GNPDA2, SIX1, KMT5A, C14orf39, STAU1, MPHOSPH9, RSRC1, SBNO1, LCORL
Column: supp_ddu510_ddu510supp_tables.xls-Table_S9-Unnamed_5
Caption: Supplementary Data

Genes (75): GARNL3, UTRN, CENPW, RALGPS1, ANGPTL2, TRA2A, ACAN, MTRFR, SBNO1, PEX2, PROCR, JAZF1, GNPDA2, NOL8, HMGA2, ADAMTS19, TRPC4AP, DCAF16, PPA2, UQCC1, C1QTNF7, SEMA3D, LIN28B, DDX27, NCAPG, TET2, PAPPA2, EDEM2, GRID2, SF3B4, ZNFX1, MBNL1, TCF7L2, ZBTB34, RILPL2, ARFGEF2, LZTS2, HHIP, SIX4, ECM2, C14orf39, ABCB9, ASPN, DIS3L2, IGF2BP3, RTN4R, ADAMTSL3, OMD, SPAG17, OGN, SIX6, CDK6, IARS1, JCAD, KMT5A, PTCH1, LCORL, MPHOSPH9, PITPNM2, IPPK, SLF2, CENPP, GDF5, STAU1, GSDMC, BRD3, CSE1L, MRPL43, MTMR11, RSRC1, ZBTB38, SIX1, SEMA4G, BICD2, BMP2
Column: supp_ddu510_ddu510supp_tables.xls-Table_S9-Unnamed_6
Caption: Supplementary Data

Paper: PMC4447786
